Paper: PMC10079970 (part 1 of 2)
Source: Rummagene, which extracts columns of genes from supplementary tables. Genes are given as human symbols even where the study used another organism, and not in the table's order.

Column: 41467_2023_37454_MOESM6_ESM.xlsx-Supplementary_Dataset_3-Unnamed_2
Caption: clusters present in all lines in both mutant and gene-corrected iPSC-derived organoids (Supplementary Dataset **3**)  Supplementary Data 3
Genes (1013): ACTG1, ADAM12, ADAMTS6, ADCYAP1, ADGRG1, ADGRG6, AEBP1, AFAP1, AFDN, AGO1, AHNAK, AHR, AK4, AKAP9, ALDOA, ANK2, ANK3, ANKRD12, ANKRD6, ANP32B, ANP32E, ANXA1, ANXA2, ANXA5, AOPEP, APC, APCDD1, APEX1, APLP1, APLP2, APOE, APP, ARGLU1, ARHGAP11A, ARHGAP21, ARL4C, ARL4D, ARL6IP1, ARL6IP6, ARPC1B, ASCC3, ASH1L, ASNS, ASPM, ATAD2, ATAD5, ATP1A3, ATP2B1, ATP5MC2, ATP6V0B, ATP6V0E1, ATP6V1G2, ATRAID, AURKA, AURKB, B2M, BACE2, BAMBI, BANF1, BARD1, BARHL1, BARHL2, BASP1, BAZ2B, BBC3, BCAN, BCHE, BCKDHB, BCL7A, BDP1, BEX2, BEX5, BICD1, BIRC5, BIRC6, BLTP1, BLVRB, BNIP3, BOC, BRCA1, BTBD17, BTBD3, BTG1, BUB1, BUB1B, BUB3, BZW2, C1QL1, C1orf122, C1orf54, C21orf58, CA14, CA2, CACHD1, CACNA2D1, CADM1, CADM2, CALD1, CALM1, CALM2, CALR, CALU, CALY, CAMK2N1, CANX, CAPN3, CAST, CBFA2T2, CBLB, CBLN1, CCDC34, CCDC80, CCL2, CCNA2, CCNB1, CCNB2, CCND1, CCND2, CCNG1, CCNI, CD200, CD63, CD81, CD99, CDC20, CDC25B, CDC42EP4, CDC42EP5, CDC6, CDCA2, CDCA3, CDCA5, CDCA8, CDH11, CDH19, CDH2, CDH6, CDK1, CDK12, CDK5R1, CDK6, CDKN1A, CDKN1C, CDKN2D, CDKN3, CDO1, CDT1, CEBPB, CEBPD, CELF4, CENPA, CENPE, CENPF, CENPH, CENPK, CENPM, CENPU, CENPV, CENPW, CEP170, CEP55, CEP70, CERT1, CETN2, CHAF1A, CHD2, CHD7, CHEK1, CHGA, CHGB, CHPF, CKAP2, CKAP2L, CKAP5, CKB, CKS1B, CKS2, CLIC1, CLNS1A, CLSPN, CLTB, CLU, CMBL, CNIH2, CNTN2, CNTNAP2, COL18A1, COL1A1, COL1A2, COL21A1, COL3A1, COL4A1, COL4A2, COL4A5, COL4A6, COL5A1, COL5A2, COL6A1, COL6A2, COL6A3, COTL1, CPE, CRABP1, CRABP2, CRMP1, CRTAP, CRYAB, CRYBG3, CRYL1, CSKMT, CST3, CTNNAL1, CTSC, CTSL, CXCR4, CYBA, CYSTM1, DAAM1, DAB2, DACH1, DBF4, DCC, DCN, DCTN2, DCTPP1, DCX, DDAH2, DDIT3, DDIT4, DDX5, DEK, DEPDC1, DHFR, DIO3, DIP2A, DLGAP5, DLK1, DLL1, DLL3, DNAJC1, DNAJC9, DNER, DNMT1, DPYSL2, DPYSL3, DST, DTL, DTYMK, DUSP1, DUT, DYNC1H1, DYNC1I2, DYNC1LI1, E2F1, EBF1, EBF2, EBF3, ECM1, ECT2, EDNRA, EEF1A1, EEF1A2, EEF1D, EFNA5, EFNB3, EGR1, EIF1, EIF1B, EIF3E, EIF3F, ELAVL2, ELAVL3, ELAVL4, EMC2, EMP3, EN1, ENC1, ENO1, ENO2, EPB41, EPM2AIP1, ERBB3, ETFB, ETS1, EVL, EZH2, EZR, FAM107B, FAM111B, FAM114A1, FAM162A, FAM181A, FAM89B, FBLN1, FBXO5, FBXW7, FEN1, FGFBP3, FJX1, FKBP4, FN1, FNBP1L, FNDC5, FOS, FOSB, FRMD6, FRYL, FSTL1, FTH1, FTL, FUT9, FXYD7, FZD3, G2E3, GABARAPL2, GAD1, GAD2, GADD45A, GADD45G, GAP43, GAS2L3, GAS7, GCK, GDAP1L1, GDF15, GDI1, GGCT, GGH, GINS2, GLI3, GLIS3, GLO1, GLUL, GMNN, GNAI2, GNAO1, GNAS, GNG11, GNG3, GNG5, GOLGA4, GOLGB1, GPC2, GPC3, GPM6A, GPM6B, GPRIN3, GREM2, GRIA2, GSN, GSTO1, GSTP1, GTSE1, GYPC, H1-10, H1-2, H1-3, H1-4, H1-5, H2AC11, H2AC12, H2AC14, H2AC16, H2AC17, H2AC20, H2AC8, H2AX, H2AZ1, H2AZ2, H2BC18, H2BC9, H3-3A, H3C10, H3C2, H3C4, H3C7, H3C8, H4C3, H4C4, H4C5, HCFC1R1, HDGF, HELLS, HERPUD1, HES1, HES4, HES5, HES6, HJURP, HMG20B, HMGA1, HMGB1, HMGB2, HMGB3, HMGN2, HMGN3, HMMR, HNRNPA2B1, HNRNPD, HNRNPF, HNRNPM, HOXA10, HOXB6, HOXB7, HOXB9, HP1BP3, HSP90AA1, HSP90B1, HSPA5, HSPA9, HSPD1, ID1, ID2, ID3, ID4, IER2, IFI16, IFI27L2, IFI6, IFITM2, IFITM3, IGDCC3, IGF2, IGFBP2, IGFBP3, IGFBP4, IGFBP5, IGFBP7, IGFBPL1, IL11RA, ILF2, INA, INPP4B, INSM1, INTU, IRX2, IRX3, ITGB1, ITM2B, ITM2C, JAG1, JAM2, JPT1, JUNB, KALRN, KAT6A, KDELR1, KDELR2, KDM5B, KIDINS220, KIF11, KIF14, KIF15, KIF18A, KIF1B, KIF20B, KIF22, KIF23, KIF2C, KIF3A, KIF4A, KIF5C, KIFAP3, KIFC1, KLC1, KLF6, KLF7, KLHDC8A, KLHL35, KMT2A, KMT2C, KMT2E, KNL1, KNOP1, KNSTRN, KPNA2, KRT8, LAMC1, LAMP5, LAPTM4A, LBH, LBR, LDHA, LGALS1, LGALS3, LGALS3BP, LHFPL6, LHX1, LHX2, LHX5, LHX9, LIG1, LIX1, LMNA, LMNB1, LMO3, LMO4, LNPK, LOXL2, LRP6, LRRN1, LSAMP, LSM4, LSM5, LUC7L3, LUM, LUZP2, LYPD1, LZTS1, MAB21L1, MAB21L2, MACF1, MAD2L1, MAF, MAGI1, MAP1B, MAP1LC3A, MAP1LC3B, MAP2, MAP3K13, MAP4K4, MAP6, MAPT, MARCKS, MCM10, MCM2, MCM3, MCM4, MCM5, MCM6, MCM7, MDK, MDM2, MDM4, MEF2C, MEGF10, MEIS2, MEST, METRN, MFAP2, MFAP4, MFNG, MFSD12, MGP, MIB1, MIS18BP1, MKI67, MLANA, MLLT11, MMP2, MND1, MORN2, MOXD1, MRPS6, MSH6, MSI2, MSX1, MT-CO1, MT-CO2, MT-CO3, MT-CYB, MXD3, MYCBP2, MYT1L, MZT1, NACA, NASP, NCAM1, NCAPD2, NCAPG, NCKAP5, NDC80, NEFM, NEK2, NEUROD4, NFASC, NFIA, NFIB, NHLH1, NICOL1, NIN, NKAIN4, NKTR, NLRP1, NMU, NOTCH1, NOVA1, NPC2, NPM1, NQO1, NREP, NRN1, NRXN1, NRXN3, NSG1, NSG2, NTM, NTRK2, NUCKS1, NUF2, NUFIP2, NUPR1, NUSAP1, OBSL1, OGA, OLFM1, OLFML2A, OLIG3, ONECUT1, ONECUT2, ORC6, OST4, OSTC, OTX2, P4HA1, P4HA2, P4HB, PA2G4, PAFAH1B3, PAG1, PAICS, PAK3, PAX7, PAXBP1, PBK, PBX1, PBX3, PCBP4, PCDH18, PCDH9, PCLAF, PCLO, PCNA, PCOLCE, PCP4, PCSK1, PCSK1N, PDE10A, PDE1A, PDE4D, PDIA3, PDLIM5, PDPN, PEG10, PGK1, PGM2L1, PGM5, PHC2, PHF6, PHLDA1, PHLDA3, PID1, PIF1, PIK3C2A, PIK3R3, PIMREG, PKIA, PKN2, PLAT, PLK1, PLK3, PLP1, PLPPR3, PLS3, PLTP, PMAIP1, PMEL, PMP22, PNISR, PODXL2, POGZ, POLD3, PON2, POSTN, POU2F2, POU3F1, POU3F2, POU3F3, POU4F1, PPIB, PPP1R14C, PPP1R17, PPP1R1A, PRAG1, PRC1, PRDX1, PRDX6, PRIM1, PRKAR2B, PRKD3, PRKDC, PRP4K, PRPH, PRR11, PRRT2, PRRX1, PSAP, PSIP1, PSMC3IP, PSRC1, PTGDS, PTGES3, PTMS, PTN, PTP4A1, PTPN13, PTPRG, PTPRZ1, PTTG1, PXMP2, QPRT, RAB13, RAB3A, RAB3C, RACK1, RAD21, RAD51AP1, RAN, RANBP1, RASAL2, RASGEF1B, RASL11B, RBFOX2, RBM33, RBMX, RBP1, RBP4, RCN2, RCOR2, RERE, REV3L, RFC1, RFC2, RFC3, RFC4, RFX4, RGMB, RGS16, RGS4, RHOBTB3, RHOC, RHOU, RMI2, RNASEH2A, RND2, RND3, ROBO2, ROBO3, RPA2, RPA3, RPAIN, RPL10, RPL10A, RPL11, RPL12, RPL13, RPL13A, RPL18, RPL18A, RPL19, RPL22L1, RPL23, RPL23A, RPL24, RPL26, RPL27, RPL27A, RPL28, RPL29, RPL3, RPL30, RPL31, RPL32, RPL34, RPL35, RPL35A, RPL36, RPL36A, RPL37, RPL37A, RPL39, RPL41, RPL5, RPL6, RPL7, RPL7A, RPL8, RPL9, RPLP0, RPLP1, RPS10, RPS12, RPS13, RPS14, RPS15, RPS15A, RPS18, RPS19, RPS2, RPS23, RPS24, RPS25, RPS27, RPS27A, RPS27L, RPS28, RPS29, RPS3, RPS3A, RPS4X, RPS5, RPS6, RPS7, RPS8, RPS9, RPSA, RRBP1, RRM1, RRM2, RSL1D1, RSL24D1, RSPO1, RSPO3, RSRP1, RTKN2, RTN1, RTN4, RUFY3, RUNX1T1, RXRG, S100A10, S100A11, S100B, SARAF, SAT1, SCG2, SCG3, SCG5, SCUBE2, SDC2, SELENOM, SEMA3C, SEMA6A, SERBP1, SERF2, SERPINF1, SERPINH1, SETBP1, SETD5, SEZ6L2, SGO1, SGO2, SH3BGRL3, SHD, SINHCAF, SLBP, SLC17A6, SLC2A1, SLC32A1, SLC38A2, SLC3A2, SLC6A8, SLITRK6, SMC2, SMC4, SMG1, SNCA, SNCG, SNRPB, SNRPD1, SNRPF, SOX10, SOX11, SOX2, SOX21, SOX4, SOX6, SPA17, SPAG9, SPARC, SPATS2L, SPC25, SPEN, SPINT2, SPRY1, SPTAN1, SPTBN1, SRGAP3, SRP14, SRRM4, SRSF2, SSBP3, SSR3, SSTR2, ST18, STMN1, STMN2, STMN4, SUPT16H, SVBP, SVIL, SYT1, SYT4, TAC1, TACC3, TAF1D, TAGLN, TAGLN2, TAGLN3, TCEAL2, TCEAL7, TCF12, TCF4, TEAD1, TERF2IP, TET2, TFAP2A, TFDP2, TFPI2, TGFBR2, THSD7A, THY1, TIMP1, TIMP2, TLCD3B, TLE1, TLE4, TMED4, TMED9, TMEM158, TMEM163, TMEM176A, TMEM35A, TMEM38B, TMEM47, TMEM97, TMPO, TMSB10, TMSB4X, TNC, TNFRSF10B, TNNI1, TOMM20, TOP2A, TOX, TOX3, TPBG, TPM1, TPM2, TPX2, TRMT112, TROAP, TSHZ2, TSPAN7, TSPO, TTC3, TTC9B, TTK, TTYH1, TUBA1A, TUBA1B, TUBA1C, TUBB, TUBB2A, TUBB2B, TUBB4B, TUT4, TWIST1, TYMS, UBE2C, UBE2L6, UBE2QL1, UBE2S, UBE2T, UCHL1, UNCX, UNG, UPF2, USP1, VAMP2, VANGL2, VCAN, VEGFA, VEZT, VIM, VPS13C, VPS53, VSTM2L, WDR74, WIF1, WLS, WNT3, WNT4, WSB1, WWTR1, XBP1, YWHAH, ZBTB18, ZC2HC1A, ZC3H12C, ZEB1, ZEB2, ZFC3H1, ZFHX3, ZFHX4, ZFP36L1, ZIC1, ZIC2, ZIC4, ZMAT3, ZNF207, ZNF532, ZWINT

Column: 41467_2023_37454_MOESM4_ESM.xlsx-Limma_results_V3-gene_name
Caption: the interactome of wild-type (WT) and mutant GCase using quantitative proteomic analysis. As most GBA**1**  Supplementary Data 1
Genes (2206): AAAS, AAMP, AAR2, AARS1, AARS2, AASS, AATF, ABCA3, ABCB10, ABCB6, ABCB7, ABCC1, ABCD3, ABCE1, ABCF1, ABCF2, ABHD12, ABHD17C, ABHD3, ABT1, ACAA2, ACACA, ACAD10, ACAD8, ACAD9, ACADM, ACADSB, ACAP2, ACAT1, ACLY, ACO2, ACOT7, ACOT8, ACOT9, ACP1, ACSF3, ACSL1, ACSL3, ACTL6A, ACTN4, ACTR1A, ACTR1B, ACTR2, ACTR3, ACY1, ADAM11, ADAM15, ADAM9, ADAMTS1, ADAR, ADCK1, ADCK2, ADD1, ADD3, ADGRL2, ADGRV1, ADH5, ADNP, ADPGK, ADSS2, AFDN, AFG2A, AFG2B, AFG3L2, AGK, AGPAT1, AGPAT2, AGPAT4, AGPS, AGRN, AGTRAP, AHCTF1, AHCY, AHCYL1, AHSA1, AIFM1, AIMP1, AIMP2, AKAP1, AKAP10, AKAP11, AKAP12, AKAP8, AKAP8L, AKT2, ALDH18A1, ALDH1B1, ALDH3A2, ALDH7A1, ALDH9A1, ALDOA, ALG1, ALG13, ALG6, AMBRA1, AMFR, ANAPC1, ANAPC5, ANAPC7, ANKFY1, ANKHD1, ANKRD17, ANKRD27, ANKRD52, ANP32A, ANXA2, ANXA5, ANXA6, AP1B1, AP1G2, AP1M1, AP2M1, AP3B1, AP3B2, AP3D1, AP4B1, AP4M1, AP5B1, APBB1, APLP2, APMAP, APOB, APP, AQR, ARAF, ARCN1, ARF4, ARFGEF1, ARFGEF2, ARFGEF3, ARHGAP21, ARHGDIA, ARHGEF1, ARHGEF12, ARHGEF2, ARHGEF40, ARID2, ARID3A, ARID3B, ARL1, ARL13B, ARL5B, ARMC6, ARMCX2, ARPC1A, ARV1, ASCC1, ASCC2, ASCC3, ASNS, ASPH, ASPM, ASS1, ATAD1, ATAD3A, ATF6, ATG2B, ATG9A, ATIC, ATM, ATP1A1, ATP2A2, ATP2B1, ATP2C1, ATP5F1A, ATP5F1B, ATP5F1C, ATP5MC2, ATP5MG, ATP5PB, ATP6AP2, ATP6V1A, ATP6V1B2, ATP6V1H, ATP7B, ATR, ATXN10, ATXN2, AUP1, AURKB, AVL9, B3GALNT2, B4GAT1, BABAM1, BACE2, BAG2, BAG5, BBS1, BBS2, BBS7, BCLAF1, BCOR, BCS1L, BIRC2, BIRC6, BLTP2, BLTP3A, BLTP3B, BLVRA, BMP1, BMP8B, BMS1, BPTF, BRAT1, BRCA2, BRD4, BSG, BTAF1, BUB1, BUB3, BZW1, C1QBP, C2CD5, CACHD1, CAD, CADPS2, CALR, CALU, CAMK2G, CAMSAP3, CAND1, CAND2, CANX, CAP1, CAPN1, CAPN2, CAPN7, CAPZA1, CAPZA2, CAPZB, CARM1, CBLL1, CBX2, CBX4, CCAR1, CCAR2, CCDC22, CCDC47, CCDC88A, CCDC88C, CCNT1, CCT2, CCT3, CCT4, CCT5, CCT6A, CCT7, CCT8, CD2BP2, CDC123, CDC16, CDC20, CDC27, CDC42, CDC42BPA, CDC42BPB, CDC42EP1, CDC45, CDC5L, CDC6, CDC7, CDC73, CDH2, CDIPT, CDK12, CDK13, CDK5RAP1, CDK5RAP3, CDKAL1, CEBPZ, CEBPZOS, CELSR1, CELSR2, CENPE, CEP170, CEP192, CEP70, CERS2, CFL1, CHAF1B, CHD1L, CHD3, CHD4, CHD8, CHERP, CHID1, CHPF, CHPF2, CHPT1, CHST14, CHUK, CIAPIN1, CIP2A, CISD3, CKAP2, CKAP4, CKAP5, CKB, CLASP2, CLGN, CLINT1, CLNS1A, CLPB, CLPTM1, CLPTM1L, CLPX, CLTC, CLUH, CMBL, CNDP2, CNNM1, CNNM2, CNNM3, CNNM4, CNOT1, CNOT2, CNOT3, CNOT8, CNP, COCH, COG1, COG3, COG4, COIL, COL14A1, COLEC12, COLGALT1, COPA, COPB1, COPB2, COPG1, COPG2, COQ5, COQ8A, COQ8B, CORO1C, CORO7, COX4I1, COX6C, CPD, CPNE1, CPSF1, CPSF2, CPSF3, CPSF4, CPSF6, CPSF7, CPT2, CPVL, CRMP1, CRTAC1, CRYBG3, CSDE1, CSE1L, CSK, CST3, CTBP1, CTBP2, CTH, CTNNA1, CTNNB1, CTPS1, CTPS2, CTR9, CTSB, CTSD, CTTN, CUL1, CUL4B, CUL7, CUX1, CYB5R3, CYBA, CYFIP1, CYFIP2, CYP51A1, DAAM1, DAAM2, DAD1, DAGLB, DAP3, DARS1, DARS2, DBN1, DBR1, DCAF1, DCAF10, DCAF11, DCAF7, DCDC2, DCP1B, DCTN1, DCTN3, DCTN4, DCXR, DDB1, DDB2, DDOST, DDX1, DDX17, DDX20, DDX21, DDX23, DDX24, DDX28, DDX39A, DDX39B, DDX3X, DDX41, DDX42, DDX46, DDX5, DDX50, DDX51, DDX52, DDX54, DDX6, DECR2, DENND4A, DEPDC1B, DGKE, DGKH, DGKQ, DHCR24, DHCR7, DHFR2, DHRS7B, DHTKD1, DHX15, DHX16, DHX30, DHX36, DHX37, DHX40, DHX57, DHX9, DIAPH1, DIDO1, DIP2A, DIPK1A, DIPK1B, DIS3, DKC1, DLAT, DLD, DLST, DMAC2, DMAP1, DMXL1, DMXL2, DNA2, DNAAF5, DNAJA1, DNAJA2, DNAJA3, DNAJB11, DNAJB12, DNAJB6, DNAJC10, DNAJC16, DNAJC25, DNAJC3, DNAJC7, DNM1L, DNMT1, DOCK11, DOCK4, DOCK7, DOP1B, DPH1, DPM1, DPYSL2, DPYSL3, DPYSL4, DPYSL5, DRG1, DROSHA, DSE, DSG2, DSP, DST, DTWD2, DYM, DYNC1H1, DYNC1I2, DYNC1LI1, DYNC1LI2, DYNC2H1, DYNC2I1, DYNC2I2, DYNC2LI1, DYRK1B, E2F7, EARS2, EBNA1BP2, ECE1, ECH1, ECHDC1, ECHS1, ECT2, EDC3, EDC4, EDEM3, EEF1A1, EEF1E1, EEF1G, EEF2, EFTUD2, EGFL7, EGLN1, EHD4, EHMT1, EHMT2, EIF2AK2, EIF2AK4, EIF2B4, EIF2B5, EIF2S2, EIF3A, EIF3B, EIF3D, EIF3E, EIF3F, EIF3G, EIF3I, EIF3K, EIF4A1, EIF4A2, EIF4A3, EIF4B, EIF4G1, EIF4G2, EIF4G3, EIF5A, EIF5B, EIF6, ELAC2, ELAVL1, ELMO2, ELP1, ELP3, EMC1, EMD, EME1, EML4, ENO1, ENTPD6, EPB41, EPB41L2, EPB41L3, EPHX4, EPPK1, EPRS1, ERAL1, ERAP1, ERBB2, ERBB4, ERBIN, ERC1, ERCC2, ERGIC3, ERLEC1, ERLIN2, ESD, ESPL1, ESYT1, ESYT2, ETFA, ETFB, EVI5, EVI5L, EXD2, EXOC1, EXOC2, EXOC3, EXOC4, EXOC5, EXOC6, EXOC7, EXOSC10, EXOSC2, F2RL1, FADS2, FAF2, FAM120A, FAM193A, FAM20B, FAM91A1, FANCA, FANCD2, FANCI, FAR1, FARP1, FARP2, FARSA, FARSB, FASN, FASTKD1, FASTKD2, FASTKD3, FASTKD4, FASTKD5, FAT1, FAT3, FBL, FBN2, FBXL3, FBXO21, FBXO3, FDFT1, FDPS, FDXR, FECH, FEN1, FH, FHOD1, FIBP, FIP1L1, FKBP10, FKBP4, FKBP5, FKBP8, FLII, FLNA, FLNB, FLOT1, FLOT2, FOXRED2, FRAS1, FRYL, FSCN1, FSTL4, FTSJ3, FUBP1, FUBP3, FUT8, FXR1, FXR2, G3BP1, G6PD, GAA, GABRB3, GAK, GALK1, GALNT1, GALNT11, GALNT12, GANAB, GAPVD1, GARRE1, GART, GAS6, GBA1, GBF1, GCAT, GCDH, GCN1, GDF11, GDI2, GEMIN4, GEMIN5, GEMIN8, GFM1, GFM2, GFPT1, GGCX, GGT7, GIGYF2, GLA, GLDC, GLG1, GLMN, GLS, GLT8D1, GLUD1, GMDS, GMPPB, GMPS, GNB1L, GNB2, GNE, GNL2, GNL3, GNL3L, GNPAT, GNPTG, GOLGA2, GOLGA5, GOPC, GOT2, GPAA1, GPATCH8, GPD1L, GPD2, GRB2, GRWD1, GSE1, GSPT1, GSR, GTF2B, GTF2F2, GTF2H4, GTF2I, GTF3C1, GTF3C2, GTF3C3, GTF3C4, GTF3C5, GTPBP2, GTPBP3, GTPBP4, GTSE1, GUF1, GUSB, GXYLT1, GYS1, H1-10, H4C1, HACD3, HACL2, HADHA, HADHB, HARS1, HAT1, HAUS4, HAUS5, HAUS6, HAUS7, HAX1, HDAC1, HDAC2, HDAC3, HDAC6, HDDC2, HDHD5, HDLBP, HEATR1, HEATR3, HEATR6, HELLS, HELZ, HEMK1, HERC2, HERC5, HEXA, HEXB, HIP1R, HJURP, HK1, HK2, HLTF, HM13, HMGCS1, HNRNPA0, HNRNPA1, HNRNPA2B1, HNRNPC, HNRNPDL, HNRNPF, HNRNPH1, HNRNPH2, HNRNPH3, HNRNPK, HNRNPL, HNRNPM, HNRNPR, HNRNPU, HNRNPUL1, HNRNPUL2, HOOK1, HOOK3, HP1BP3, HPRT1, HPS6, HSD17B10, HSD17B12, HSD17B4, HSD17B7, HSDL1, HSP90AA1, HSP90AB1, HSP90B1, HSPA4, HSPA4L, HSPA5, HSPA8, HSPA9, HSPBP1, HSPD1, HSPH1, HTATSF1, HTRA2, HUWE1, HYCC1, HYOU1, IARS1, IARS2, IBTK, IDE, IDH3A, IDH3B, IDH3G, IDI1, IFT122, IFT140, IFT172, IFT56, IFT70A, IGF1R, IGF2BP1, IGF2BP2, IGF2BP3, IGF2R, IK, ILF2, ILF3, IMMT, IMPA1, IMPDH2, INA, INF2, INPP5F, INPPL1, INSR, INTS1, INTS12, INTS2, INTS3, INTS4, INTS6, INTS7, INTS8, IPO11, IPO13, IPO4, IPO5, IPO7, IPO8, IPO9, IQCB1, IQGAP1, IQGAP2, IQGAP3, IQSEC1, IRAK1, IRS4, ISYNA1, ITGA7, ITM2C, ITPKC, ITPR3, ITPRIP, ITPRIPL2, IVD, IVNS1ABP, JAG2, JAK1, JUP, KARS1, KATNB1, KCNJ11, KCTD12, KDM1A, KEAP1, KHDRBS1, KHSRP, KIAA0319L, KIAA1671, KIF11, KIF1A, KIF1B, KIF23, KIF2C, KIF5B, KIRREL1, KLC2, KLHL22, KLHL26, KLHL8, KMT2D, KNL1, KNTC1, KPNA2, KPNA6, KPNB1, KSR1, KTN1, L2HGDH, L3MBTL2, LAMB1, LARP1, LARP4, LARP4B, LARP7, LARS1, LAS1L, LATS1, LBR, LDHA, LDHB, LENG8, LGALS3BP, LGMN, LGR5, LIG3, LIMA1, LLGL1, LMAN2, LMF2, LMNA, LMNB1, LMTK2, LONP1, LONP2, LONRF2, LOXL1, LPCAT1, LPCAT2, LPCAT3, LPGAT1, LRBA, LRIG2, LRIG3, LRP1, LRP11, LRP2, LRPPRC, LRRC40, LRRC41, LRRC47, LRWD1, LSM11, LSM12, LSM14A, LSM14B, LSR, LTA4H, LTBP1, LTN1, LTV1, LUC7L3, LYAR, LZTS2, MACF1, MACO1, MAD1L1, MAD2L1, MAD2L2, MADD, MAGED1, MAGED2, MAGT1, MAN1A1, MAN1B1, MAN2A2, MAN2B1, MAN2C1, MANEAL, MANF, MAP1A, MAP1B, MAP1S, MAP2K3, MAP2K7, MAP3K4, MAP3K7, MAP4, MAP4K4, MAP7, MAP7D1, MAP7D3, MAPK3, MAPK6, MAPKAP1, MAPRE2, MARK2, MAT2A, MATR3, MAX, MBP, MCAT, MCCC1, MCCC2, MCM10, MCM2, MCM3, MCM3AP, MCM4, MCM5, MCM6, MCM7, MCMBP, MCU, MDH1, MDH2, MDN1, MED1, MED12, MED14, MED16, MED20, MED27, MED4, MEGF8, MELK, MEN1, MEPCE, MET, METAP2, METTL13, METTL17, METTL3, MFN2, MGA, MGAT2, MGAT5, MICA, MICU2, MID1, MIOS, MIPEP, MIS18A, MKI67, MKRN2, MLEC, MLF2, MLH1, MLH3, MLLT11, MLST8, MMP15, MMS19, MOB2, MOCS3, MOGS, MON2, MOV10, MOXD1, MRE11, MRI1, MRPL1, MRPL11, MRPL13, MRPL20, MRPL21, MRPL24, MRPL3, MRPL37, MRPL39, MRPL44, MRPS10, MRPS12, MRPS14, MRPS15, MRPS2, MRPS22, MRPS25, MRPS27, MRPS28, MRPS31, MRPS34, MRPS35, MRPS5, MRPS9, MSH2, MSH6, MSI1, MSTO1, MTA1, MTA2, MTFR1L, MTHFD1, MTHFD1L, MTMR14, MTMR3, MTMR4, MTO1, MTOR, MTPAP, MTR, MTREX, MTUS1, MTX1, MYBBP1A, MYC, MYCBP2, MYH10, MYH14, MYH9, MYO10, MYO19, MYO1B, MYO1C, MYO1D, MYO5A, MYO5B, MYO6, MYO9A, MYO9B, NAA10, NAA25, NAAA, NACA, NAGLU, NAMPT, NANS, NAP1L1, NAP1L4, NARS1, NARS2, NASP, NAT10, NAV1, NCAPD2, NCAPD3, NCAPG, NCAPG2, NCAPH, NCAPH2, NCBP1, NCKAP1, NCLN, NCOR1, NCSTN, NDC1, NDFIP1, NDUFA10, NDUFA13, NDUFA6, NDUFA9, NDUFAF4, NDUFAF7, NDUFB10, NDUFB4, NDUFS1, NDUFS2, NDUFS3, NDUFS7, NDUFV1, NEK6, NEK7, NEK9, NELFA, NELFB, NEMF, NET1, NETO2, NEU1, NEU3, NF1, NFXL1, NGLY1, NHLRC2, NID1, NID2, NIPBL, NKAP, NKIRAS1, NKRF, NME4, NME7, NMT1, NMT2, NNT, NOA1, NOB1, NOC2L, NOC4L, NOL9, NOLC1, NOM1, NONO, NOP14, NOP2, NOP56, NOP58, NPEPPS, NPHP4, NPLOC4, NPM1, NPRL3, NPTN, NRAS, NRDC, NRF1, NRP1, NRP2, NSDHL, NSF, NSMCE1, NSMCE4A, NSUN2, NSUN4, NSUN5, NT5C2, NT5C3A, NT5DC2, NTPCR, NUBPL, NUCLEOLIN, NUDC, NUDCD1, NUDT19, NUFIP1, NUFIP2, NUMA1, NUP107, NUP133, NUP153, NUP155, NUP160, NUP188, NUP205, NUP210, NUP214, NUP37, NUP43, NUP54, NUP85, NUP93, NUP98, NXF1, NYNRIN, OAT, OBI1, OBSL1, OCRL, ODAD2, ODR4, OGA, OGDH, OGT, OLA1, OPA1, ORAI1, ORC3, OS9, OSBP, OSBPL6, OSGEP, OTUD4, OTULIN, OXA1L, OXSR1, P3H1, P4HA1, P4HA2, P4HB, PA2G4, PABPC1, PAICS, PAK4, PALD1, PAM, PAN2, PAN3, PANK4, PAPSS1, PARD3, PARG, PARK7, PARL, PARP1, PASK, PBRM1, PC, PCBP1, PCCA, PCCB, PCID2, PCK2, PCM1, PCMT1, PCNA, PCNT, PCSK5, PCSK6, PDCD11, PDCD6IP, PDE10A, PDE4D, PDHA1, PDHX, PDIA3, PDIA4, PDIA6, PDK1, PDK3, PDLIM5, PDLIM7, PDPR, PDS5A, PDXDC1, PEG10, PELO, PELP1, PEX1, PEX3, PEX6, PFAS, PFKFB2, PFKFB3, PFKL, PFKP, PFN1, PGAM5, PGAP4, PGD, PGK1, PGM3, PGRMC1, PGS1, PHB1, PHB2, PHF10, PHF5A, PHF8, PHGDH, PHKA1, PHKA2, PHKB, PHKG2, PHLDB3, PHRF1, PI4KA, PIGG, PIGK, PIGT, PIGU, PIGX, PIK3C2A, PIK3R1, PIK3R2, PIK3R3, PIK3R4, PITRM1, PJA2, PKM, PKN1, PKN2, PKN3, PKP2, PKP4, PLCG1, PLCH1, PLD6, PLEC, PLEKHA5, PLEKHG2, PLEKHH3, PLK1, PLOD1, PLOD2, PLOD3, PLP1, PLRG1, PLXNA1, PLXNA3, PLXNB2, PM20D2, PML, PMPCB, PMS1, PNN, PNO1, PNP, PNPLA6, PNPT1, POGLUT2, POLA1, POLA2, POLD1, POLD3, POLDIP2, POLDIP3, POLE, POLG, POLR1A, POLR1B, POLR2A, POLR2B, POLR2H, POLR3A, POLR3B, POLR3C, POLR3D, POMGNT1, POMT1, PON2, POP1, POR, PPAN, PPAT, PPFIA1, PPHLN1, PPIA, PPIB, PPIL2, PPIL4, PPM1A, PPM1B, PPM1E, PPM1F, PPM1G, PPOX, PPP2R1A, PPP2R1B, PPP2R2A, PPP3CA, PPP6C, PPP6R1, PPP6R3, PPT1, PRDX4, PREB, PREP, PRIM1, PRKAG1, PRKAR2A, PRKD2, PRKDC, PRKG1, PRMT1, PRMT3, PRMT5, PRORP, PROS1, PRP4K, PRPF19, PRPF31, PRPF38B, PRPF39, PRPF40A, PRPF6, PRPF8, PRPS1, PRPSAP1, PRR14L, PRRC2A, PRSS12, PSMA2, PSMA3, PSMA4, PSMA5, PSMA6, PSMA7, PSMB1, PSMB2, PSMB5, PSMC1, PSMC2, PSMC3, PSMC4, PSMC5, PSMC6, PSMD1, PSMD11, PSMD12, PSMD13, PSMD14, PSMD2, PSMD3, PSMD4, PSMD6, PSMD8, PSMG1, PTBP1, PTCD2, PTCD3, PTDSS1, PTDSS2, PTER, PTK7, PTPMT1, PTPN1, PTPN11, PTPN12, PTPN14, PTPN23, PTPN9, PTPRF, PTPRK, PTS, PUM1, PUS1, PYCR2, PYCR3, PYGB, PYGL, QPCTL, QRICH1, QSER1, QSOX2, QTRT2, RAB10, RAB14, RAB18, RAB1A, RAB1B, RAB29, RAB2A, RAB39A, RAB3B, RAB3GAP2, RAB5C, RAB9A, RABGAP1, RABGGTA, RABL6, RACK1, RAD18, RAD50, RAD51C, RAD54L, RAF1, RALGAPB, RALY, RAN, RANBP2, RANBP9, RANGAP1, RARS1, RARS2, RASAL2, RBBP4, RBBP7, RBFOX2, RBM10, RBM14, RBM15, RBM17, RBM22, RBM26, RBM28, RBM39, RBM5, RBM6, RCC1, RCC2, RCE1, RCN1, RCN2, RCOR1, RCOR3, RECQL, REEP4, REPIN1, RFC1, RFC2, RFC3, RFC4, RFC5, RFT1, RHEB, RHOBTB3, RHOT1, RHOT2, RIC8A, RICTOR, RIF1, RING1, RINT1, RIOK1, RIOX1, RIPK4, RNASEL, RNF213, RNGTT, RNPEP, RO60, ROCK1, RPA1, RPAP1, RPF2, RPL10, RPL10A, RPL11, RPL12, RPL13, RPL13A, RPL14, RPL15, RPL17, RPL18, RPL18A, RPL19, RPL21, RPL23, RPL23A, RPL24, RPL27, RPL27A, RPL28, RPL3, RPL30, RPL31, RPL32, RPL34, RPL35, RPL35A, RPL38, RPL4, RPL5, RPL6, RPL7, RPL7A, RPL7L1, RPL8, RPN1, RPN2, RPP30, RPS10, RPS11, RPS12, RPS14, RPS15A, RPS16, RPS17, RPS18, RPS19, RPS2, RPS20, RPS23, RPS24, RPS25, RPS26, RPS27, RPS27A, RPS27L, RPS3, RPS3A, RPS4X, RPS5, RPS6, RPS6KA3, RPS8, RPS9, RPSA, RPTOR, RPUSD3, RRAS2, RRBP1, RRM1, RRM2, RRP12, RRP1B, RSL1D1, RTCB, RTF1, RTKN, RTN3, RUFY1, RUFY2, RUNX1, RUSC2, RUVBL1, RUVBL2, SAAL1, SACK1D, SACK1H, SACM1L, SAE1, SALL2, SAMD1, SAMD11, SAMHD1, SAMM50, SAPCD2, SAR1A, SARM1, SART1, SATB2, SAV1, SBF1, SCAMP3, SCARB2, SCD, SCFD1, SCO2, SCRIB, SCYL2, SDF2, SDF2L1, SDF4, SDHA, SDHB, SEC13, SEC16A, SEC22B, SEC23B, SEC23IP, SEC24C, SEC31A, SEC61A1, SEC61A2, SEC63, SECISBP2L, SEH1L, SEL1L, SENP1, SEPTIN9, SERAC1, SERBP1, SERPINH1, SETX, SF1, SF3A1, SF3A3, SF3B1, SF3B2, SF3B3, SFPQ, SFXN1, SFXN2, SFXN3, SFXN4, SFXN5, SGPL1, SGSM3, SHMT1, SHMT2, SHPRH, SIAE, SIGMAR1, SIMC1, SIN3A, SIPA1L2, SIRT1, SKIC2, SKIC3, SKP2, SLAIN2, SLC12A2, SLC16A1, SLC1A1, SLC1A3, SLC1A4, SLC1A5, SLC20A1, SLC25A1, SLC25A11, SLC25A12, SLC25A13, SLC25A14, SLC25A15, SLC25A17, SLC25A19, SLC25A21, SLC25A22, SLC25A25, SLC25A26, SLC25A3, SLC25A30, SLC25A33, SLC25A36, SLC25A4, SLC25A40, SLC25A46, SLC25A5, SLC25A6, SLC27A3, SLC27A4, SLC2A1, SLC30A9, SLC35A2, SLC35E1, SLC35E2B, SLC35F6, SLC37A4, SLC38A1, SLC38A10, SLC39A14, SLC3A2, SLC7A5, SLFN11, SLIT2, SLTM, SMAP2, SMARCA4, SMARCA5, SMARCAD1, SMARCAL1, SMARCD1, SMC1A, SMC2, SMC3, SMC4, SMCHD1, SMG5, SMG7, SMG8, SMOC1, SMPD4, SNAP47, SNAPC4, SND1, SNRNP200, SNRNP70, SNRPB2, SNRPD1, SNRPD3, SNTB2, SNW1, SNX18, SNX2, SNX6, SON, SORT1, SP1, SPART, SPATS2L, SPG11, SPIN1, SPIN4, SPNS1, SPTAN1, SPTBN1, SPTBN2, SPTLC1, SPTLC2, SREBF2, SRM, SRP72, SRPK2, SRPRA, SRPRB, SRRM1, SRRM2, SRRT, SRSF1, SRSF2, SRSF4, SRSF6, SSBP1, SSR1, SSR4, SSRP1, STAG2, STAT1, STAT3, STAU2, STIL, STIM1, STK11IP, STK17B, STK26, STK3, STK38, STK38L, STK39, STK4, STOML1, STOML2, STRAP, STRN3, STT3A, STT3B, STX17, STX18, STXBP3, SUB1, SUCLA2, SUCLG1, SUCLG2, SUGP2, SULF2, SUN2, SUPT16H, SUPT5H, SUPT6H, SURF4, SV2A, SYMPK, SYNJ2BP, SZT2, TAB1, TAF6L, TANGO6, TAP1, TAP2, TARBP1, TARDBP, TARS1, TARS2, TASOR, TASOR2, TBC1D15, TBC1D2B, TBC1D4, TBC1D5, TBC1D9B, TBCB, TBCD, TBCE, TBK1, TBL1XR1, TBL2, TBL3, TCAF1, TCERG1, TCOF1, TCP1, TCP11L1, TECR, TELO2, TENT4A, TENT4B, TET2, TEX10, TEX264, TFB2M, TFIP11, TFRC, THADA, THAP12, THNSL1, THOC1, THOC2, THOC3, THRAP3, THTPA, TIMELESS, TIMM21, TIMM44, TIMM50, TIMMDC1, TKT, TLK2, TLN1, TM9SF2, TM9SF3, TM9SF4, TMED10, TMED5, TMED9, TMEM126B, TMEM129, TMEM131, TMEM131L, TMEM132E, TMEM161A, TMEM165, TMEM177, TMEM181, TMEM184B, TMEM209, TMEM223, TMEM263, TMEM33, TMEM39A, TMEM59, TMEM70, TMLHE, TMPO, TMTC3, TMX1, TMX3, TNPO1, TNPO3, TNRC6B, TONSL, TOP2A, TOP2B, TOP3B, TOR1AIP2, TOR1B, TP53, TP53BP1, TP73, TPR, TRABD, TRAF2, TRAFD1, TRAM1, TRAP1, TRAPPC12, TRAPPC3, TRAPPC9, TRIM25, TRIM28, TRIM32, TRIO, TRIP13, TRIP4, TRIP6, TRMT1, TRMT1L, TRMT2A, TRMT44, TRRAP, TSC2, TSC22D3, TSEN2, TSEN34, TSEN54, TSHZ3, TSPYL1, TTC13, TTC21B, TTC27, TTC28, TTC5, TTC7B, TTF2, TTI1, TTK, TTLL12, TTN, TUBA4A, TUBB, TUBB6, TUBG1, TUBGCP2, TUBGCP3, TUBGCP4, TUBGCP5, TUBGCP6, TUFM, TUT4, TUT7, TXN, TXNDC16, TYK2, TYMS, TYW3, U2SURP, UBA1, UBA2, UBAP2, UBAP2L, UBE2O, UBE2Q1, UBE3A, UBE3C, UBR4, UBR5, UBTF, UCK2, UCKL1, UFL1, UGDH, UGGT1, UGGT2, UHRF1, UMPS, UNC45A, UPF1, UQCR10, UQCRC2, UQCRFS1, URB2, URI1, USO1, USP11, USP14, USP15, USP22, USP39, USP43, USP5, USP54, USP7, USP9X, UTP11, UTP14A, UTP15, UTP20, UTP6, VAC14, VARS1, VARS2, VCP, VDAC1, VDAC2, VDAC3, VIM, VIRMA, VPS13C, VPS16, VPS18, VPS33A, VPS45, VPS50, VPS51, VPS52, VPS53, VRK2, VWA8, WAPL, WARS1, WASF2, WASHC4, WDFY3, WDHD1, WDR1, WDR11, WDR18, WDR26, WDR33, WDR5, WDR55, WDR59, WDR6, WDR62, WDR7, WDR70, WDR73, WDR75, WDR76, WDR77, WDR91, WDTC1, WFS1, WIZ, WLS, WNK1, WRN, WRNIP1, WWP1, XIAP, XPNPEP1, XPNPEP3, XPO1, XPO5, XPO6, XPO7, XPOT, XRCC1, XRCC3, XRCC5, XRCC6, XRN1, XRN2, XXYLT1, YARS1, YBEY, YEATS2, YEATS4, YIF1B, YME1L1, YTHDC2, YTHDF2, YWHAE, YWHAG, YWHAH, YWHAQ, YWHAZ, YY1, YY1AP1, ZBTB24, ZBTB39, ZC3H13, ZC3H18, ZC3HAV1, ZDBF2, ZFP82, ZFR, ZKSCAN1, ZKSCAN8, ZMYM1, ZMYM2, ZMYM3, ZMYM4, ZNF100, ZNF136, ZNF146, ZNF195, ZNF227, ZNF234, ZNF24, ZNF260, ZNF281, ZNF302, ZNF318, ZNF324, ZNF326, ZNF335, ZNF337, ZNF420, ZNF45, ZNF507, ZNF512, ZNF526, ZNF529, ZNF536, ZNF567, ZNF568, ZNF574, ZNF579, ZNF598, ZNF607, ZNF608, ZNF609, ZNF622, ZNF624, ZNF629, ZNF638, ZNF644, ZNF655, ZNF664, ZNF724, ZNF768, ZNHIT6, ZSCAN18, ZW10, ZWILCH
